Source: Rummagene, which extracts columns of genes from supplementary tables. Genes are given as human symbols even where the study used another organism, and not in the table's order.

Genes (6): PPM1A, PTPN7, PTPN6, SMURF2, PTEN, SMAD7
Column: cr201584x11.pdf-0-Gene
Caption: Predicted binding sites of HNF1α on the promoter of six phosphatases genes (rat) by JASPAR database  Click here for additional data file

Paper: PMC4528057
